Paper: PMC6198018 (part 2 of 3)
Gene lists read by software from the paper's tables and supplementary files (Rummagene). Names were converted to human gene symbols, whatever the organism studied; row order is not kept.

Column: mmc2.xlsx-Rectum_CD_eQTLs-gene
Caption: expectation and indicates that eQTL effects are not preponderantly exacerbated in the inflamed subgroup. **Supplementary Table 3**  Supplementary Table 3
Genes (1167): NUP85, ZNF709, SMARCE1, KCTD10, PNKD, RAC1, RIC8B, COASY, KIFAP3, PLA2G2A, DIP2C, STPG1, HEXD, TCOF1, TMC4, VANGL1, CAPG, ZC3H3, FIS1, NKG7, CBLL1, PTRH1, SSR3, MSH3, DDX55, MUC2, ARVCF, JSRP1, POLR1H, SHD, PAAF1, ZNF415, RAD51C, TBC1D23, XRCC3, SFXN2, IL12RB1, ZC3H11A, MST1R, PSMD13, ZSCAN26, FIGNL1, IP6K3, EVI5, IQGAP1, CRLF3, TCP1, ITGB2, PRR15L, AP4M1, MRPL53, CNTFR, HLA-DQA2, CLEC12A, TRPT1, ZNF302, NID2, IFNLR1, GTF2IRD1, MBOAT7, DAP, SPSB2, CNNM4, PHF10, TSPAN33, FUT4, ZNF239, SETSIP, CCNT2, ASNSD1, AFF3, MERTK, LMAN1, SLC8A1, TRAPPC2L, SPAG7, TSPAN32, TMEM201, TRIM26, TMEM109, ZKSCAN5, INKA1, NELFCD, FCRL6, PTPN22, NMT1, TLE5, GBGT1, XYLB, ABO, DDX17, IGSF3, TMEM200A, C4BPA, TNIP1, PSORS1C1, ERGIC3, SUPT4H1, SLC4A2, YWHAZ, IFT46, GBP3, UVSSA, HNRNPAB, NEK3, CTSH, HOXA5, BICRA, RMI2, PJA2, F5, PHGR1, CDSN, ADGRF4, STX17, MFAP3L, ZMAT2, ACOT13, IFI30, GPA33, TPRN, NR6A1, PANK2, NADSYN1, RNH1, IRGQ, CCR9, PAQR6, HEBP1, VNN1, STEAP2, UBE2I, PSMB10, SLC6A9, DCAF12, LYNX1, PKP3, MRPS7, LRRC57, IGFALS, SLC18A2, HIBCH, TAF1C, GBA2, ZDHHC13, PAFAH2, HLA-A, RPS25, ARHGEF7, ANGPT2, LITAF, ZP3, TOMM6, SAMD3, SULT1A1, UBAC2, ZNG1A, CBY1, ROR2, CYB561D2, VAMP1, NDUFAF1, CD74, METRN, SALL2, UQCC2, WDR6, TPGS2, SIRPB1, CHMP1A, RPP14, SHTN1, SLC25A1, PTGER4, H2AX, EEF1AKMT2, C15orf61, KRI1, ERCC8, IL2RA, TSHR, NT5DC3, RNF114, RSPH1, LIPA, SENP2, STK25, BAG6, SUCO, MED28, BKGD, GTPBP10, BRME1, EARS2, RPP25L, SGSH, C1orf52, CCZ1B, ENTR1, CZIB, ARCN1, FKRP, C2orf68, ASB13, TPRG1L, SNX8, NUP43, HAGHL, ATP2A3, RTN4, CHID1, PRPF19, SLC25A32, KAT8, ATIC, COL23A1, CCDC88B, RPS20, PARP2, PDGFB, MMUT, ATP6V1D, HBS1L, GPRC5A, OAS1, PRSS8, TRIM5, APOBR, ACOT4, DDX52, SAP18, PRMT6, ATP6V0A2, PDE2A, IMMT, LRRC36, PDE4C, PLEC, TBCD, IDUA, DYNC2I1, RPL9, HIBADH, DDB1, ACADM, PNLIPRP2, CYB5R3, RPAP1, ZNF32, FRRS1, HLA-B, PRR14, TMEM132A, ZNF175, C9orf40, EFCAB5, NSL1, CGNL1, CD33, RWDD2B, FANCA, CABLES1, SUMF1, DUSP16, SLC16A14, IL1R2, ITPR3, TMEM87B, LRPPRC, ENKD1, SLC9A3, CTSB, SAR1A, CYP4F12, FPR1, LURAP1L, ABRACL, GIGYF1, LTBR, MASTL, ALDH1A2, STRN4, IL18R1, ZNF717, TMEM9, CC2D1A, PYGL, GPR18, DUSP28, NBPF3, LYZ, BTN3A2, PDCD6IP, IFNGR1, PCBD1, TYW1B, ANKMY1, DUSP2, FCRL3, SP110, GXYLT2, PHPT1, METTL21A, RNASET2, PCYOX1, ELP1, RNF208, DHX58, TMEM150B, ATN1, ZNF589, BCL10, ZFAND2A, RNLS, BLTP3A, ZNF580, N4BP2L2, PES1, AFMID, CENPQ, CR1, KIZ, GALC, INVS, COQ6, FDFT1, IFIT5, AKAP19, RPS18, PASK, GSTM3, ARHGAP9, LIPF, RRP12, RIGI, KLHDC7B, MAZ, OSER1, ROBO3, TUBG1, NIPSNAP2, SLC35D1, ASPG, LEMD2, MED1, GPR35, WDR46, HSPA13, FARP2, PDHB, NFATC2IP, PSMC3, UBA52, TMEM86B, FOXRED1, IFITM10, SRR, CNN2, TMPRSS4, EXOSC6, RNF166, ADTRP, MRPL10, KIFC3, ZNF786, AP5S1, ECHDC1, SPECC1, METTL27, C11orf21, VAMP3, CLEC2B, KLRG1, TRIM10, ITGB3, HMBS, RIT1, RPS6KB2, TUSC3, SLC41A3, MS4A12, CNGA1, ACER3, SMIM20, SIGLEC12, EPS8L1, GGNBP2, USP40, RNF123, DHRS11, RAB29, ZCCHC17, ANKRD36, NBR1, LYRM9, PIGN, PANK4, DCAKD, ATPSCKMT, ADH5, UNC13B, PRKAB1, LILRA5, ILRUN, GATB, INTS9, CHRNA3, TRIP6, ANXA11, CHST13, CENPU, ADGRE1, SLC22A3, DENND6A, FES, COMMD7, FKBP1B, SCIN, ZGRF1, VAV3, SIGLEC5, KIAA1549, ABITRAM, CETP, ANKRA2, ADAM23, ARLN, TRIM9, MTHFR, TMTC4, TPRKB, ZBTB40, LMO4, NTAQ1, MAP10, ARL16, BOC, FBXL17, ZSCAN9, SRGAP3, CSNK1A1, G3BP1, PRKCE, POU2AF3, FCER1G, ELOVL7, SLC12A8, MED24, PTGR2, PSMB1, PHTF1, HMGN1, FCHO2, HPS1, TTC19, BEGAIN, KMT5C, ZNF514, SPART, BRSK1, UBASH3A, FKBP4, GHDC, SHANK3, GINS2, HOXB3, SLC9A1, YY1, TRIM4, CCDC122, DNPH1, CWF19L1, MTFR1, SAXO6, HSBP1L1, LRRC66, CFLAR, DDX59, MROH6, TNFRSF14, NXPE1, DRC4, LRP1, FCRL2, TMEM245, ENTPD1, TGOLN2, DPYD, ZNF563, ALDH9A1, POU2AF2, EXOC3, BAK1, ROGDI, SIGMAR1, RBBP8NL, HDLBP, DIPK1A, HLA-C, AP4B1, CMTM4, TRIM15, CLEC16A, QDPR, STXBP2, PPT1, GPR146, PRORP, SMIM31, PGAP3, SKAP2, CARD6, OSBPL5, HIPK1, GPX4, BRD7, AP3S1, KEAP1, AKAP11, SHMT1, CFAP20, TUBAL3, ZNF593, CDIP1, KANSL2, B3GALT1, CLDN8, CYP2B6, L3HYPDH, TRMT10A, CPLX1, CDKL2, TBC1D7, LDHD, CHMP2B, ATG5, PLEK2, TEC, MICA, LRRC56, POU5F1, TRAF6, APH1B, OSCAR, WDR55, C12orf57, PCGF3, MTRF1L, CYP3A5, MAPK15, RNF217, TMEM176A, NEU1, CCHCR1, RAB2A, SCRN3, RETNLB, LGALS2, EEF1AKMT3, TPD52, MICB, PGAP6, TP53I13, APMAP, B4GALNT1, MTMR3, CADM2, CYREN, STX18, CDH17, FAM219B, RPL12, SLC12A7, GPHN, CDK19, TCTN1, ZNF470, LRRC23, FOXN2, ARPC5, TBC1D2B, VARS2, MFSD6, GPSM1, PLPP2, CORO2A, EPB41L4A, DNM1L, PMS1, TMEM106C, GLTP, GUCA1B, SND1, MANBA, YWHAQ, DAB2, PAX8, B9D2, SOCS1, KLB, PRRC2A, RAB32, CYBRD1, CHD9, PRELID1, TMEM126B, WRAP73, DYNC1I2, GSTM4, LGALS9B, SMIM22, YIF1B, DOCK6, ETV7, LENG9, TNFRSF11A, RSU1, CARD19, MSH2, VARS1, OCIAD1, ELP3, RNF24, CHST6, METTL18, SCUBE2, LCLAT1, ARL6IP4, CLMB, SFT2D1, RDH13, PPIL3, FAS, RPS23, DEXI, ACAD10, ZFP1, PDXP, ULK4, SLC35A1, CIB2, ACP6, MUC1, NUDT16L1, SLC22A5, TES, FUT1, BCR, IL12RB2, ADAMTS4, LARS2, IQCN, HSD3B7, LONP1, KCNQ1, NIPSNAP1, TK2, VWF, GPER1, RNASEH2C, CTC1, NUDT2, GPR162, GLB1L2, MAP1LC3A, CDC7, LIG3, CTSF, GUCY1B1, PDZD8, RNF39, AK4, FAM167A, MAPK3, ANKLE2, SMIM12, NUCB2, SIRPB2, CD276, ZNF701, FBXL20, RCBTB1, DNAJC28, TRPA1, GLDC, POMGNT2, ARHGAP32, SF3B1, MLF1, ABCC5, DLG5, LNPEP, NMNAT3, B3GNT6, SIGLEC9, AP1G2, HOXA7, LY6G5B, INPP5B, GSN, CABLES2, PREP, FAHD1, LDAH, CCDC154, NFKB1, HSD17B8, LRRK2, ZW10, LYPD8, ARL3, OGFOD3, PARP9, ANKDD1B, ALKAL2, H2AC6, CD151, PIGW, LCN12, RIN2, CEP57, PTPN11, INSM1, SMC5, ZNF764, STK35, SIRT1, PEX13, HLA-F, DCTN5, C2CD2L, BICDL2, B4GALT1, TP53INP1, CCL24, WDR18, DRAM2, GPATCH2L, BCL2L15, CD2AP, PROM1, CCNI2, CRYL1, ID4, IFITM3, MSRA, KIF1C, NIPAL1, ERN2, ATP5MG, ZNHIT3, USP45, DMPK, ITIH4, LRRC15, PSMD5, BLK, TBCE, ABCB9, GSDMB, IER3, CROT, B4GALT5, ANGEL1, HPSE2, ZNF772, SEC16A, TBC1D19, POGLUT3, AHI1, RAB27A, GATAD2A, FBXO48, PLAC9, TNKS2, DEMA1, RPS16, DNPEP, MPLKIP, PPP1R1B, ARL8A, FBXW2, CD81, FADS2, PKIG, BCAT1, SYNGR1, IFT52, COX6B1, VPS29, COG5, SMPD2, OTUD3, CHRNB1, EXTL2, SDR42E1, BCL2L11, NLRP2, GLIS3, PANK1, SLC25A24, DNAJC15, SLC2A8, TMEM248, OASL, ALDH2, SIGLEC10, DAG1, MICAL2, FABP2, DIP2B, HRAS, DTX2, ARHGAP11A, CFD, GZMM, NUFIP2, ATP23, ADGRA3, PTPN6, DALRD3, ERAP1, SUCLA2, EVPL, SLC7A6, SIRAL2, ORMDL1, SEMA5A, MTMR2, ALDH7A1, GSS, ALDH6A1, MAPRE1, TAF11, LENG8, SLC1A4, MAN2A1, CD47, HSPA1A, ST7L, SP140L, RAB3IL1, VPS39, ISYNA1, FKBPL, LACTB, MSR1, GSTO2, FYCO1, ANAPC13, AAGAB, TBKBP1, SIRT3, LRIG2, SPDEF, ADH1C, MTRR, DHRS4, SCT, FZR1, HEMK1, PRPF38A, TRIM37, INO80E, C8orf33, HNMT, MFN1, STK4, ANKRD27, TMEM37, MAL2, SH3YL1, UBE2O, PHRF1, H2BC5, PCNX1, RNPS1, CRYBG2, DECR2, ARK2N, AKAP3, CBLN3, HSD17B12, PDE11A, RAB38, SMARCA4, SRPK1, FBXL4, TMED6, ESR2, PTER, CAST, TVP23B, MAP4, FLOT1, GFM1, NRBP1, LHPP, HMGCS2, IFIT1, SP6, ACTR5, FAH, CHCHD2, PYGB, SKIC2, ITFG2, FTSJ3, ZBTB32, TOX3, RRAGA, CEP192, DGKQ, RGS3, PHKG2, B3GNT8, SPTBN5, RAG1, ZCCHC24, DPEP2, CYP2W1, XKR9, RBCK1, CNTN2, DHRS9, CARD14, PSMG1, ANKRD13B, UQCC1, EPDR1, CLCN3, ACAA2, DACT3, MRPS10, CD244, AOAH, PHETA1, TMEM170A, ENAH, DEPDC7, ZXDC, SFMBT1, FAM20A, YJEFN3, MNMIP1, CD38, DNAJC18, WNT5B, PLEKHH2, SACK1E, PGGT1B, TMED5, CASP6, ADAM28, POGLUT1, MYH15, CEP76, DCDC2, TACC1, DHRS7, CHPT1, G3BP2, PPP2R3C, SNRPD2, YTHDC2, NT5C3B, WARS2, APIP, MLXIP, YWHAB, SHF, SMAD5, GGT1, GPX3, CEACAM21, SNRPC, NEK11, ABHD16A, SLC9A8, PKDREJ, SOX4, TAPBPL, MRPL20, SLPI, DOK4, SMIM26, ACOT1, EFR3A, ACOT11, COX11, HMCES, PXMP4, MRE11, ERAP2, SMAD3, NOL4L, STK39, S100P, NCR3, C2orf15, ST8SIA4, CDC42EP5, ACAD9, TIGD6, DR1, ARL14EP, CD40, ZNF880, TIMCC, BTBD9, TMEM50A, ATF6B, CCDC57, CDK10, NUP88, IL33R, PARK7, P4HTM, IQCB1, EIF3F, RBM6, WHAMM, RAB37, ACTR8, DUSP12, TRIM31, APEH, GPR137, CCDC88C, LDLRAP1, BAZ2B, THEMIS, NCKIPSD, PPP2R1B, LGALS8, ZBTB22, MFN2, GFPT1, OGFOD2, SLC60A2, CAPN9, TMEM80, C12orf76, DHRS4L2, ACO1, SNX13, GNB1, PDCL3, ATG10, STX4, YDJC, RNF4, MAPK9, ZUP1, CCDC34, YBEY, SLC15A4, IFNGR2, MS4A2, UBE2C, HTRA3, RIPOR2, IL17RB, LAMTOR3, PGGHG, CCT8, PMPCA, SPATC1L, COPB1, UNC5CL, MOCOS, ZNF793, TMEM50B, COLGALT1, ZNF579, CTSW, CDK2AP1, LIME1, XRRA1, SLC37A1, CDK18, IRF5, TSFM, KCNA6, CRIPTO, HLCS, THYN1, MGMT, IL6R, SPTSSB, CEMIP2, FARSA, DTX4, FAM171A1, TFIP11, CNTNAP1, YIPF2, RFX2, MDGA1, GFI1, BOK, PGAM2, GRIN2A, SNX16, ZNF493, PSMB9, CYCS, ZNF224, SCRN2, SLC1A5, RGS11, RDH10, SMIM19, EMG1, CYP27A1, C1QTNF6, ZNF136, NUP205, ABTB2, CD44, PDE4A, TOMM7, ERN1, POLR3H, EMP2, HAAO, ACOX2, ADCY3, FGFR4, PRMT1, BDH2, INTS1, ZNF668, GNA12, GGH, URM1, UBE2L3, IRAK1BP1, RGS14, LAIR1, CASP8, DDR1, LILRA1, ZNF846, HARS2, MRPL51, IL1RN, HSPA6, UTP25, SSBP4, CAMLG, P4HA2, LILRA4, CLPP, GMPPB, HMGXB3, STK17B, DNLZ, ARMC6, UBAP1, ABHD12B, EXOC2, PRELID2, RNF135, LRRC37A2, FUT2, DOC2A

Column: mmc2.xlsx-Ileum_UC_eQTLs-ensemble_id
Caption: expectation and indicates that eQTL effects are not preponderantly exacerbated in the inflamed subgroup. **Supplementary Table 3**  Supplementary Table 3
Genes (71): MMUT, DENND1B, CHRNA3, SUGCT, ERAP2, RNF121, FUT2, CDH6, SNRNP35, UQCC1, AFG2A, NUDT2, CD5, ZNF880, ZNF239, CLCN3, NOS2, ULK4, TSFM, CSNK2A1, HIBCH, BLTP2, UGGT2, PRKCQ, CTC1, ZNG1A, IRF5, LGALS9C, ZNF79, ZKSCAN8, GRB10, SYNGR1, PNMA8A, CTSW, HSD17B12, ANAPC13, TMEM80, HAAO, XRRA1, MOCOS, DAP, NFKBIA, TBC1D8, ERAP1, PIN1, NFATC2IP, PIP4K2C, GTPBP10, ZNF426, CEP63, DCTN5, XPO1, VKORC1, AKAP3, FBXL20, SNRPD2, METTL27, GPBP1L1, CCHCR1, EMC8, DOCK7, MED13, INTS1, ZNF579, LYNX1, GSDMB, KANK2, NBPF3, DEMA1, TYW1B, ACOT1

Column: mmc2.xlsx-Ileum_UC_eQTLs-gene
Caption: expectation and indicates that eQTL effects are not preponderantly exacerbated in the inflamed subgroup. **Supplementary Table 3**  Supplementary Table 3
Genes (87): CSNK2A1, SRPRA, HLA-DQA2, PNMA8A, POU5F1, CDC42EP5, FBXL20, TYW1B, PRKCQ, ZNF426, INTS1, DOCK7, HAAO, GRB10, SKIC2, EMC8, MICA, GSDMB, NBPF3, CCHCR1, DDTL, LIPF, ERAP2, TSFM, DEMA1, GPBP1L1, WDR46, ZNG1A, SNRPD2, SUGCT, XRRA1, PIP4K2C, CD5, ZNF579, DENND1B, SNRNP35, CDH6, SYNGR1, MMUT, GTPBP10, AKAP3, MMEL1, IRF5, HSD17B12, TMEM80, HLA-C, HIBCH, NFATC2IP, ZKSCAN8, ANAPC13, NFKBIA, LGALS9C, TBC1D8, NOS2, NUDT2, PIN1, CHRNA3, CTC1, VARS1, VKORC1, METTL27, GSTT1, BLTP2, UGGT2, CLCN3, ERAP1, CTSW, CEP63, KANK2, MOCOS, ZNF239, VARS2, ACOT1, ZNF880, XPO1, UQCC1, ULK4, FUT2, DCTN5, HLA-A, AFG2A, PSORS1C1, RNF121, MED13, ZNF79, LYNX1, DAP

Column: mmc2.xlsx-Rectum_UC_eQTLs-ensemble_id
Caption: expectation and indicates that eQTL effects are not preponderantly exacerbated in the inflamed subgroup. **Supplementary Table 3**  Supplementary Table 3
Genes (76): MED16, CCDC122, USP21, MSH3, SH3YL1, PASK, NUDT2, ESRP2, CTSW, ACER3, TMEM68, MRE11, DNPH1, NAA25, ARL6IP4, POU2AF2, WARS2, ZNF764, RPL8, ADAT1, AKAP3, MINK1, RAB38, TASOR2, TBKBP1, POU2AF3, GSDMB, EFNA3, DRAM2, LYRM9, CDK2AP1, EPS8L1, RPAP1, PCGF3, LYNX1, BLTP3A, ZNF880, ERAP2, PHF19, MS4A12, ATP6V1D, NT5DC3, FUT2, INPP5B, ACTR2, METTL27, LRRC15, ACP6, ANAPC13, ITIH4, SUPV3L1, ST7L, XRRA1, MRPS34, DYNC1I2, RMI2, SIGLEC12, EML3, HSD17B12, CCL21, CBLN3, C3orf18, PGAP3, FABP2, PAQR6, POLR1H, RBM6, DCTN5, PSMD5, FOXF2, MRPL57, APOBEC3F, EARS2, NCAPD3, WDR6, DEMA1

Column: mmc2.xlsx-Rectum_UC_eQTLs-gene
Caption: expectation and indicates that eQTL effects are not preponderantly exacerbated in the inflamed subgroup. **Supplementary Table 3**  Supplementary Table 3
Genes (88): TASOR2, MS4A12, DCTN5, CDK2AP1, ITIH4, FABP2, C3orf18, ST7L, ZNF764, ABO, EARS2, POU2AF2, AKAP3, MED16, DGKD, LRRC15, ESRP2, PGAP3, POLR1H, RPL8, ZNF880, SH3YL1, RMI2, MICB, FOXF2, NAA25, MSH3, INPP5B, SUPV3L1, RBM6, CCDC122, LRRC37A2, VARS2, PCGF3, ACP6, USP21, DRAM2, DEMA1, WDR6, RNH1, MICA, APOBEC3F, HSD17B12, PHF19, NT5DC3, ARL6IP4, EFNA3, METTL27, ATP6V1D, MRE11, PSMB9, NCAPD3, MRPL57, DNPH1, MRPS34, POU2AF3, CCL21, EPS8L1, CDSN, LYRM9, ANAPC13, EML3, ACTR2, WARS2, TBKBP1, LYNX1, DYNC1I2, LDAH, MINK1, PASK, XRRA1, ERAP2, GSDMB, NUDT2, ACER3, CBLN3, TMEM68, RAB38, BLTP3A, RPAP1, FUT2, SIGLEC12, HLA-DQA2, LIPF, PAQR6, CTSW, ADAT1, PSMD5

Column: mmc2.xlsx-Ileum_CD_Inflamed_eQTLs-ensemble_id
Caption: expectation and indicates that eQTL effects are not preponderantly exacerbated in the inflamed subgroup. **Supplementary Table 3**  Supplementary Table 3
Genes (624): AKAP3, MAST2, SAP30L, GALC, BBS7, B3GNT2, LRFN4, ZNF638, OTUB1, HPS1, ZGRF1, BICD2, PRELID1, ADAM23, PDZD8, ADCY4, FIGNL1, CWC25, ORC3, TRAM2, SIRAL2, CSGALNACT2, OS9, NAA25, CNTFR, ANAPC2, HAGH, GGT1, PAX8, DNAH8, PRKCB, SHISA5, BDH2, NFATC4, ADH1C, MDGA1, ARHGDIG, NEFH, CXCL10, RNASET2, KLRF1, SULF2, NUDT2, ALS2CL, PELI2, SUCO, GFPT1, PSCA, ITLN1, TRMT10A, AHCYL2, CHCHD2, IL10, PXK, BTN3A2, MAP1LC3B, CIAO3, C9orf72, VAMP1, ZSWIM1, METRN, LONP1, PSMD5, YWHAH, TMED5, ATF6, MASTL, ELL, PGAP3, FBXL20, TGOLN2, FCGR2A, NRBP1, NEIL2, ZBED11, GSN, SNX11, MEI1, KLK12, FGD5, APOBR, UGGT2, GLB1L, AMFR, ST7L, SEPTIN9, FSIP2, NUCB2, KCNJ13, MTMR3, PLEC, ZFP90, PRICKLE2, CD72, IGFBP4, ZNF429, TMEM245, SLC9A8, TP53I13, ZFAND2A, CST3, NUP85, CDR2L, TMPRSS3, PTK2B, INPP5A, ALG12, PRPF40A, CCHCR1, FCRL3, METTL27, FIS1, INTS1, MERTK, DEMA1, ASNSD1, HNF1A, INPP5B, INPP5E, IRF5, MTR, HOXD1, AHI1, PCGF3, LSM7, CD151, UBA52, PAQR6, TASOR, PRMT6, SCNN1B, MARCHF9, SEC16A, NINL, FADS2, MRE11, TMCO4, METTL4, UQCC2, CTU1, LIN7B, KANSL1, TEP1, PITX1, ANAPC13, BNIP2, EPS8L1, ZNF589, PRSS53, CABLES2, RASGRP1, RBCK1, CENPB, MNMIP1, ALDH1L1, ZNF239, BHMT2, NARF, NIPSNAP1, SMIM19, DCTN5, ESRP2, ZC2HC1A, GNA12, RAB27A, FOXD1, DNPH1, ESYT2, ASGR2, AP1G1, EEF1AKMT3, EXTL2, TSPAN33, RPL9, GTPBP10, CTDSP1, LMBRD2, NTAQ1, AFF4, CHPT1, LRRC14, CACNA1H, CCDC122, RMI2, MED7, FUT2, IFT27, ACER3, CRELD2, METTL8, MTMR9, SLC52A1, CFAP410, RAB29, ENDOV, PLA2G15, FAHD1, SCRN2, RNF41, CASP8, WDR18, TBC1D2B, SLC2A8, SPATA6L, PFDN6, FABP2, SNX16, RGS1, GLB1L2, POGLUT1, FHL2, SUSD1, GPR146, SLC22A5, DGKQ, PRR12, SUPT4H1, RBM6, CDC7, CEACAM21, SEPTIN2, PNRC2, FOXRED1, MRPS7, YDJC, SLC20A2, VIPAS39, KAT8, UCP2, ACP2, HEXIM1, MACIR, ORMDL1, SIGLEC12, CRELD1, PSMF1, PRDM2, RPL12, TAF1C, ENTR1, CISD2, IL1R1, CCDC154, TIGD6, RAB38, BKGD, TTC19, ARHGEF12, ETV7, ZNF880, RIT1, NT5C, YWHAZ, GBP3, ZNF107, ZRANB3, CTSW, LRIG2, KCNK10, ARL6IP4, GLDN, CDK2AP1, SSTR3, TBKBP1, TAS2R20, GRINA, APLF, C8orf33, IFIT5, TMEM80, ABHD6, TMEM163, LASP1, LMTK3, MTHFR, ZNF772, TMEM140, PMEL, PKDREJ, MTRR, OASL, NUDT7, SYNGR1, UBASH3A, NOD2, IL2RA, GLDC, TRIP6, SAR1A, SULT1A1, HEBP1, ATG10, CHRNE, SH3BP2, SMARCE1, LIMD1, SLC35F2, HOXA5, SHF, SP140, ARF6, KEAP1, RAB3IL1, NDUFV3, FOXN2, GGH, YBEY, SDHC, DCAKD, ALDH7A1, CACNA1C, PDE4A, CLCN3, GPA33, STX17, DRD4, PLAC9, LYRM9, CHRM4, MRPS10, NUBP1, NCLN, RILPL2, JAZF1, LACC1, GPX7, AK1, MARK3, ZC3H4, ADPRH, LSM2, RNFT1, WDR7, CLEC16A, DPYSL4, TNFRSF8, TFIP11, IL12RB1, ZNF320, CALML4, POGLUT3, TMED6, CAVIN3, MMP19, TREH, SNX18, CTSF, DDRGK1, ANKMY1, DNAJC15, IDUA, CHST13, DLG5, MTFR1, SERINC5, NUDT15, GLIS3, PPARA, SIRPA, ZNF784, SCAMP2, MED24, NMT1, PLEK, IL18R1, TYW1B, PHLDB3, SLC15A2, CWF19L1, FPR1, RAB2A, DNAJC18, POU2AF3, MGMT, ZNF79, NT5DC3, FCGRT, ICOSLG, SQSTM1, UVSSA, PHKG2, GLTP, UFSP1, PYGB, ZNF532, CBLN3, IL17RB, METTL18, ZNF605, IL6R, TRIM23, ANXA6, GLI1, TIMM29, PDGFB, HEATR3, SULT1A2, TENM4, UBE2L3, FAM149A, FAM228B, TRAF1, TRAPPC2L, GPR153, EFNA3, MMUT, CD2AP, SRR, ARL14EP, TIMCC, PTTG1, PCSK1, CYP27A1, CUTA, NAAA, HMGN1, LAMC1, HSD17B12, PPP1R12B, FBH1, ANKLE2, LIG3, ATP6V0D1, MARCHF2, SKAP2, TOMM7, NDUFAF1, ADCY3, PHTF1, LTBR, GIGYF1, FAM20A, MOCOS, EPS8L2, PIWIL4, HLCS, KIRREL1, ITPA, RBX1, MSH3, CKAP5, GUCA1B, PPIL3, COMMD1, GSTA2, ZNF688, HSD3B7, MFGE8, RGS4, UQCC1, YPEL3, STOML1, SPHK2, YTHDC2, XKR9, ULK4, TK2, ITIH4, LPIN3, CCR5, RAD51C, VNN1, HAUS5, CEP192, GSK3B, TDRD9, ERAP2, CARF, ZNF302, APBB2, ZNF593, CAMLG, ELL2, NXPE1, GPATCH1, SLC8A1, PROCR, RNPS1, NT5C3B, ALOX15, ATP2A3, DRAM2, TGM1, CSF1R, PDK2, CCL24, ERAP1, DDX51, TMTC4, ANKRD65, KCNMA1, ZNG1A, NCF2, RETSAT, DAGLB, MAP10, DCAF12, USE1, CYREN, ADAT1, TCEA2, RPS23, ENTPD1, PLXNA2, HSBP1L1, DNLZ, LARS2, CCDC136, SIRPB1, ZNF710, SFXN2, PRORP, EARS2, KIFAP3, LYNX1, PIDD1, TMEM9, AMIGO3, FAM222A, ACP6, ZSWIM3, EXOSC6, IRF1, SENP5, ALDH2, PDLIM4, TNFRSF1A, S100P, ABCB9, CETP, SRGAP3, UBL7, ANKRD39, DAP, USP8, KLK1, BLTP3A, REG3A, ELP3, DDB1, OMA1, CLEC12A, TRIP11, BAK1, DECR2, PTPRH, TRIM66, AZIN1, TNKS2, ADAMTS6, FKRP, CEP63, CCDC57, NBPF3, CTSH, DSTYK, DYNC1I2, CHRNB1, ELOVL7, PGAM2, TNFRSF14, ADAM28, TBC1D10A, WHAMM, CFDP1, HIF3A, ZNF793, HDAC3, ESCO2, ADA, RBM22, HIBCH, MFN1, SLC7A6, DUT, TPGS2, LAP3, VKORC1, STRN4, DOCK8, DIDO1, CAMTA2, FOLH1, RPP14, CASP5, WARS2, LTK, GSDMB, PRKD2, C11orf21, TAPBPL, SNX13, TSPEAR, PTPRCAP, LONRF2, ERCC8, LILRA2, NPTX1, GTF2A1, GTF2F1, USP34, TRIM37, BSN, GPR35, NELFCD, DDX52, MSR1, TRMT9B, TPST2, MAEA, CCR3, NCKIPSD, WDR6, FHL3, ZNF804A, RELCH, HSP90AB1, RNF14, CDH6, SNAPC5, GMPPB, SLC22A31, ZNF223, TMEM87B

Column: mmc2.xlsx-Ileum_CD_Inflamed_eQTLs-gene
Caption: expectation and indicates that eQTL effects are not preponderantly exacerbated in the inflamed subgroup. **Supplementary Table 3**  Supplementary Table 3
Genes (682): ADA, PRKCB, TMEM140, TBKBP1, GSTT1, CCDC122, TRIM26, DYNC1I2, SUCO, NFATC4, TGOLN2, NCR3, CCL24, FAM20A, ITIH4, RAB3IL1, SSTR3, LAMC1, CENPB, INPP5A, CFAP410, ZNF107, DNAJC18, ALDH2, CD72, CST3, METTL4, C8orf33, NUDT2, ORC3, FOXD1, COMMD1, VKORC1, LTBR, BICD2, APOBR, SLC15A2, MGMT, HOXA5, WHAMM, GIGYF1, C9orf72, TRIM31, TMEM9, CEP192, ZNF605, CCDC154, ZNF793, PRDM2, RAB27A, ADAMTS6, LMTK3, TNFRSF1A, BICDL2, PTPRH, WDR46, UFSP1, LDAH, SFXN2, CTSH, ADCY4, PGAP3, EFNA3, MTMR3, PTDSS2, MASTL, CNTFR, B3GNT2, POU5F1, CCR3, WARS2, AKAP3, CACNA1H, FBH1, ST7L, CDC42EP5, PSCA, ZNF302, ZFAND2A, PDK2, SIRAL2, UBE2L3, S100P, TRIM37, SNX11, AP2A2, NXPE1, NDUFAF1, AHCYL2, AFF4, CDR2L, TRAPPC2L, RNF41, MICB, TCEA2, MTHFR, CHRNB1, EHMT2, SULF2, ATP23, SNX18, ZFP90, TRIP6, ADAM28, GPA33, CTDSP1, ANAPC2, ASGR2, ADCY3, CLEC16A, ADH1C, TPST2, SHF, SPATA6L, LRRC14, RPL9, CD151, RPP14, ZNF429, DNAH8, MTMR9, LONRF2, PDZD8, HLA-C, SULT1A2, AHI1, PDGFB, SLC9A8, LILRA3, GGT1, CIAO3, ZSWIM3, PELI2, PLA2G15, MSR1, GLTP, ANAPC13, TMCO4, BDH2, YWHAH, DCAKD, STRN4, HDAC3, TRAF1, ERCC8, CKAP5, INPP5E, TRMT9B, NAA25, GPX7, TBC1D2B, FCGR2A, MNMIP1, MAST2, GRINA, ARL6IP4, YWHAZ, MRPS10, CAVIN3, NUBP1, LSM2, FIGNL1, TIGD6, ITPA, PPIL3, SLC22A31, MACIR, LONP1, SMIM19, MRPS7, CRELD2, UGGT2, HPS1, CASP8, HEATR3, TBC1D7, RAB2A, DAGLB, PIWIL4, ARF6, CNOT3, EEF1AKMT3, LRIG2, FOXRED1, BLTP3A, SLC7A6, TNFRSF8, RNFT1, ZNF784, ENTPD1, FAM149A, ZNF239, JAZF1, FUT2, BNIP2, ATF6B, XKR9, ZC2HC1A, BBS7, SNAPC5, CHPT1, GSN, NUCB2, PMEL, ZNF688, SLC20A2, RAB29, HEXIM1, KANSL1, RBCK1, METRN, HSP90AB1, PSMD5, MOCOS, GTF2A1, IL17RB, MARK3, HYOU1, GSTA2, ELOVL7, RPS23, TENM4, APLF, CBLN3, SLC22A5, LAP3, GPR35, TMEM80, ENDOV, RIT1, CETP, TNKS2, CHST13, ACP6, KLK12, ALDH1L1, TSPEAR, CDC7, FOLH1, CYP2D7, ANXA6, SIRPB1, BTN3A2, CEP63, HNF1A, CD2AP, CAMTA2, TDRD9, EXOSC6, ZRANB3, HAGH, FHL2, KCNJ13, DSTYK, PTK2B, MTR, DRAM2, HAUS5, FCRL3, LARS2, MED7, RGS4, FBXL20, VARS2, CTSF, DRD4, GTPBP10, ZNF320, HSBP1L1, TRIM40, FOXN2, CABLES2, PRKD2, DDR1, VNN1, NT5DC3, GPATCH1, ICOSLG, PDLIM4, ARHGEF12, NELFCD, HLA-F, SLC2A8, MAP1LC3B, HLA-B, ESCO2, BAK1, RPL12, NPTX1, INTS1, MDGA1, LTK, AP1G1, YTHDC2, ZBED11, ZC3H3, MSH3, GSK3B, METTL18, ZNF880, NEFH, NEIL2, ADAM23, ADAT1, ATP6V0D1, TPGS2, STX17, ALOX15, ZNF502, DNPH1, FSIP2, CLEC12A, SH3BP2, TIMCC, ALS2CL, KCNMA1, KCNK10, EPS8L2, NUDT7, LY6G5B, PPP1R12B, MAP10, CHCHD2, MMUT, YPEL3, KAT8, NCF2, TMEM245, LIPF, ZNF532, MTFR1, ATF6, LTB, TMED5, ESYT2, DDX51, ABCB9, UBL7, ELP3, ZNF223, USP8, PCGF3, PHLDB3, PIDD1, KIFAP3, NRBP1, CYREN, TRIM66, TMEM163, PHKG2, ADPRH, NBPF3, DDX52, SAR1A, RBSN, HIF3A, TYW1B, FPR1, ZNF804A, TAPBPL, DIDO1, BHMT2, GGH, GLDC, GLI1, MED24, ZNF79, SLC8A1, CDH6, ZNF638, ABO, SQSTM1, SERINC5, CTSW, PTTG1, TEP1, ANKMY1, CDIP1, CARF, UBASH3A, PCSK1, ZNF772, ERAP1, ZNF593, FLOT1, LYRM9, MLXIP, RAD51C, FHL3, TSPAN33, DCTN5, PRMT6, FABP2, SUPT4H1, PRSS53, GLMP, CCHCR1, AMFR, IL6R, FKRP, DGKQ, ESRP2, GLB1L2, TRAM2, NLRP2, TASOR, MTRR, ALDH7A1, KLRF1, TAF1C, ACP2, AZIN1, PLEC, GLIS3, ZNF589, RNPS1, NCKIPSD, LOC728743, DEMA1, UVSSA, HMGN1, PRR12, RILPL2, TFIP11, NMT1, IGFBP4, REG3A, ARL14EP, PADI4, TBC1D10A, LILRA5, TRIP11, LSM7, IDUA, OS9, FAM222A, ZSWIM1, CCR5, KEAP1, INPP5B, GBP3, SNX13, GFPT1, METTL27, ANKRD65, DOCK8, GMPPB, ELL, WDR18, POGLUT1, IL2RA, APBB2, NUP85, MFN1, GUCA1B, FIS1, SRR, POU2AF3, NIPSNAP1, C11orf21, WDR7, DAP, CYP27A1, ANKRD39, ARHGDIG, SUSD1, SLC52A1, SKAP2, CARD19, PSMB1, CHRM4, ASNSD1, TAP2, ATP2A3, IL1R1, NOD2, SULT1A1, TK2, PFDN6, RGS1, RAB38, CASP5, CCDC57, PRPF40A, LILRA1, SKIC2, DPYSL4, LIMD1, ENTR1, RDH13, RELCH, RASGRP1, PLAC9, MMP19, ELL2, TIMM29, NTAQ1, MEI1, SCNN1B, ETV7, RBM22, CSF1R, SCAMP2, DNAJC15, CFDP1, SYNGR1, VAMP1, MROH6, PAQR6, SRGAP3, CWC25, PITX1, MMEL1, HEBP1, CUTA, PSMF1, DLG5, PRORP, CTU1, PTPRCAP, BSN, PYGB, LRRC37A2, IRF5, PNRC2, ZGRF1, PLEK, IFT27, GPR146, ZNF710, GLDN, YDJC, TREH, RNF14, CAMLG, RBX1, CXCL10, TRMT10A, SENP5, USP34, PAX8, TMEM87B, RMI2, RNASET2, IFIT5, LIN7B, UQCC2, HIBCH, OMA1, SP140, LACC1, USE1, GSDMB, GLB1L, LIG3, CACNA1C, AK1, PPARA, LILRA4, ANKLE2, NT5C3B, COL11A2, ATG10, DUT, HSD3B7, GNA12, HLA-DQA2, DDB1, NAAA, PHTF1, NT5C, SMARCE1, TTC19, LYNX1, ZC3H4, ITLN1, ZNF197, MAEA, FCGRT, SAP30L, DCAF12, MFGE8, OTUB1, OASL, PKDREJ, SLC35F2, LASP1, NARF, GALC, SIGLEC12, PDE4A, STOML1, RBM6, PLXNA2, CRELD1, MRE11, PROCR, LMBRD2, WDR6, ALG12, NUDT15, TNFRSF14, CISD2, LILRA2, ACER3, TRIM23, TGM1, DDRGK1, MICA, MERTK, PRELID1, FGD5, ERAP2, IL12RB1, POGLUT3, FADS2, CHRNE, EARS2, YBEY, VIPAS39, HLCS, PSORS1C1, IL10, PRICKLE2, EPS8L1, UCP2, SNX16, GPR153, TOMM7, SCRN2, KIRREL1, CSNK2B, ZNG1A, CYB561D2, NCLN, KLK1, SIRPA, HSD17B12, ABHD6, IRF1, AMIGO3, PGAM2, UBA52, TP53I13, METTL8, DNLZ, CLCN3, IL18R1, FAM228B, CALML4, CSGALNACT2, FAHD1, SHISA5, ULK4, HMBS, LPIN3, GTF2F1, PSMB9, PXK, CCDC136, CWF19L1, TMTC4, SEC16A, DECR2, NDUFV3, SDHC, TMPRSS3, BKGD, CEACAM21, CDK2AP1, UQCC1, SPHK2, HOXD1, LRFN4, SMDT1, EXTL2, RETSAT, TAS2R20, TCF19, NINL, TMED6, ORMDL1

Column: mmc2.xlsx-Ileum_CD_non-inflamed_eQTLs-ensemble_id
Caption: expectation and indicates that eQTL effects are not preponderantly exacerbated in the inflamed subgroup. **Supplementary Table 3**  Supplementary Table 3
Genes (39): N4BP3, ERAP2, NUP85, ZNF880, VKORC1, AP4B1, ZBTB12, WARS2, ARL14EP, CLEC12A, HSD17B12, RBM6, FADS2, PSMC3, HOXB2, RAB22A, LRP3, FPR2, MDGA1, CHST6, PRSS53, CCHCR1, MBOAT1, SIGLEC12, MFHAS1, P4HA2, DEMA1, SLC2A13, TREH, LBH, EGFR, NBPF3, PCGF3, FUT2, MRE11, DLG5, TTC28, PGAP3, CDK2AP1

Column: mmc2.xlsx-Ileum_CD_non-inflamed_eQTLs-gene
Caption: expectation and indicates that eQTL effects are not preponderantly exacerbated in the inflamed subgroup. **Supplementary Table 3**  Supplementary Table 3
Genes (46): FADS2, TTC28, CCHCR1, ARL14EP, ZBTB22, VKORC1, LBH, VARS1, VARS2, P4HA2, DEMA1, PCGF3, RBM6, CLEC12A, HSD17B12, MICA, SIGLEC12, PSORS1C1, ERAP2, NUP85, PRSS53, EGFR, WARS2, DLG5, HLA-B, MFHAS1, SLC2A13, ZBTB12, PGAP3, CHST6, N4BP3, LRP3, ZNF880, TREH, PSMC3, MRE11, MBOAT1, AP4B1, FUT2, RAB22A, NBPF3, MDGA1, FPR2, CDK2AP1, HOXB2, HLA-DQA2
